Paper: PMC12892938 (part 3 of 3)
Gene lists read by software from the paper's tables and supplementary files (Rummagene). Names were converted to human gene symbols, whatever the organism studied; row order is not kept.

Column: mbio.03194-25-s0004.xlsx-Monolayer_and_Calcium-TOPBP1
Genes (1819): GGH, EXOSC8, VAV2, LMNB1, USP5, SMS, DNASE2, COMMD3, YKT6, OAS2, IARS2, LYPLA1, SYMPK, PCBP1, PPP1CA, DSG3, TPM1, SWAP70, WASF2, LSM1, SSBP1, ALCAM, PLEKHO2, AKR1B1, C11orf68, COG3, PDCD4, ACIN1, ME2, GNAS, FN3KRP, PPM1G, SACK1B, BLVRA, YBX3, SYNRG, ATP6V1B2, FARSB, NUP37, QARS1, SRGAP2, CEP43, NUP214, HSD17B12, EIF4E, NARS1, NAPA, RAB5A, RASA1, MOB1B, WDR77, GPS1, ASDURF, MAPK1IP1L, EIF6, NAXE, ALDH3A2, RANBP2, TCP1, NOTCH1, BCAS2, PPP6R1, PNN, PNP, COASY, PURA, SRPRA, DDX39A, MAPK1, CDCP1, GOLGA3, NME1, BICD2, RAB32, HDGF, DSTN, SLC20A1, PSMC4, NOP14, ADRM1, PRKCSH, EDC4, EXOC4, RPA2, CSNK1A1, HNRNPA1, TSN, SF3A2, RPL35, MISP, PFDN5, ZW10, CLNS1A, LRRFIP1, AFG3L2, PSMA4, RAP1GDS1, SCFD1, HNRNPR, GNS, HEATR5B, MARK2, YARS1, CDC42BPB, CUL2, WDFY1, PNPO, MPST, AAGAB, MAPRE1, ELOC, PLPBP, DNAJC5, CD47, EIF1, TWF1, NOP58, PGAM5, GPD2, UBFD1, DNPEP, IDH3B, CPT1A, YWHAB, DYNLRB1, NEDD4, TATDN1, PIN4, AP4E1, SLC35B2, OTUB1, HUWE1, EIF3I, TPR, RANBP1, NAP1L4, ANKRD28, PMPCA, RPS21, SORD, CORO1A, NUP153, EIF3M, RELCH, PPAT, IL18, SP100, SUMF2, SLC16A3, TUBG1, CDK11B, NUDT5, NIPSNAP2, PCYOX1, AIFM1, PARG, PRPF40B, SART3, JMJD7, TPT1, KLC3, RPL28, DARS1, GPX1, PSMB4, PTBP1, RPA1, STXBP2, TEX2, LZTFL1, CORO7, CNN2, PGM3, TXLNA, CAST, RPA3, MACF1, LAMB3, RAB7A, ARFGAP1, RECQL, STAMBP, MYO1E, AASDHPPT, RBM14, SH3BGRL3, TRIM56, DDX46, SBDS, AHCYL1, IDE, VPS26A, MAP2K2, AP2B1, NDRG1, EIF3G, PSME2, RBM8A, UBE2M, CALD1, CDC42EP1, GM2A, RPL17, DUSP3, NUMB, NUDCD3, STAT3, ATP5PO, TOMM34, NUDT9, CCT3, DCTN3, KYAT3, UBR5, EIF4E2, CTSZ, GDI1, KLC2, ANXA4, SNX5, PELO, PSMD4, UACA, TBCE, COG4, TPP1, RAB1B, NUCKS1, ATP6V1H, TOP1, TRIP11, FBLIM1, MIX23, ACTL6A, COX5A, NIBAN1, CDH1, CTPS1, ATP6V1G1, PPP1R7, IRF3, RBCK1, CNOT6, EIF4A2, SRRM1, PRDX6, SLC38A1, PDXDC1, ROCK1, CBX3, TRA2B, SELENOO, LUC7L3, RPS12, GSTT2, ILF2, EIF2A, PSMB5, RBM39, PTPN1, INF2, GRPEL1, DNAJC7, GALE, ATP2B4, WASHC5, TYMP, LSS, DDX23, SH3PXD2B, MOGS, PGLS, SREK1IP1, CAP1, OSBP, POLR2A, COMMD8, AP2A1, ELOVL1, COBLL1, PRNP, CKAP5, RPL18A, HNRNPH2, DNAJC9, PLOD1, RAC2, UBE2K, CSDE1, EEFSEC, PEF1, DVL1, CRKL, SH3BP1, MRI1, PYGL, A2ML1, PDLIM1, CNOT3, TMPO, NELFB, SRP19, ALYREF, AP1M2, CNOT12, PDS5A, DNM1L, PGRMC1, KDM3B, RPP30, AMPD2, SNRPC, MAT2B, NSUN2, GOLGA4, MCFD2, EXOSC3, CBR1, CYB5B, AP3M1, POLR2C, PPP1R18, EWSR1, SOD2, STRN, CUL4B, YAP1, ZNF687, ATP1B1, EIF3E, UBAC1, SPCS3, PPA2, SEC14L2, SMCR8, CPPED1, CSE1L, SNX1, RBBP4, NDE1, RABGGTA, TXNDC17, DPM1, FIS1, PPME1, LSM6, MCM5, CYFIP1, TRIR, PICALM, CAV2, LSM8, YBX1, EIF2AK2, TBCB, AIMP1, GNG12, FKBP5, EIF3D, DPYSL3, RO60, ZC3H4, GTF2I, GIT1, TMSB4X, PML, PSMD1, NAGK, RANBP3, PYCARD, CLINT1, ANP32B, SMC4, ERAP1, AK3, GIGYF2, KPNA6, CHMP4B, SPR, MAVS, ISG15, SNX2, EIF4B, CDV3, MMAB, NME2, GMPPA, SSR1, DNAJA1, PGK2, DLAT, CARS1, ACTR2, PAF1, CD82, SDCBP2, PGM2, CAB39, GTF2F1, MZT2B, UBE2V1, MAGOHB, IPO7, NUP160, PRRC1, SUCLA2, EIF3H, NAGA, SLK, RBBP7, KPNA4, DIABLO, AKAP13, RAB23, CHMP2A, FAM120A, FAU, DPH6, PDHA1, GART, LRRC59, ME1, CSNK2A2, CAD, PSMA5, ATP6V1A, IRF2BPL, ATG7, APRT, PPP1R2, MAP4K4, ITGB6, GFUS, UQCRC2, EXOC5, RPL37A, PIP4K2C, SPCS1, ANXA8L1, PAIP1, MCM7, ARHGEF1, TNFAIP8, SRP54, NAA50, FTL, TRIM25, BPNT1, STK3, TP53BP1, CSTB, DDX60, BTF3, TCEA1, MYH10, SAE1, ARPC5, RCC1, ERC1, CRYZ, KANK2, ADSL, TPD52, TBC1D15, NAP1L1, PSMG3, ERLIN2, RAC1, RAB34, CSNK2B, DYNLT1, GOPC, GRIPAP1, PSMC6, UXT, YWHAE, QDPR, EIF4H, GCLM, MVB12A, ATOX1, POLR2H, SH3GLB2, RPRD2, PALLD, THBS1, KCMF1, PSMB9, FRYL, UCHL3, PPP2CB, PIK3R4, TJP2, RAB6A, FEN1, ETHE1, ARHGDIA, RMDN1, NUP93, CSK, SCFD2, TSC22D1, PPP1R12A, STAM2, EIF2D, NSFL1C, DNAJC3, CCDC6, TMF1, SERPINB6, EIF2B2, NCBP1, PPFIBP1, ARL3, BCL10, NANS, TANK, LIPE, ASPH, LSM7, REXO2, CARHSP1, AP3S1, RPRD1B, HMGB1, PPP6C, BAG3, STK39, PITHD1, TXNDC5, CAVIN3, XPO1, COXFA4, NMT1, METTL3, COPZ1, S100A13, HNRNPDL, METAP2, MTOR, STAT1, COL7A1, GAPVD1, MATR3, PAPSS1, CNP, MVD, OTULIN, ECI1, EVPL, RTF1, GPHN, NOP2, PLSCR1, PAK2, TRIP4, ACACB, CLTB, ATIC, ZC3H15, EIF4G2, PRPF4, ITPA, CD63, RUVBL1, SHC1, PGAM1, PTPN23, SLC25A24, ACOX1, AHSA1, FAM114A1, SEPTIN10, GFPT1, GET3, PSMA1, CTBP1, EIF2B1, USP24, ATAD3A, CCAR2, ZFYVE19, ALDH7A1, IFITM3, NCK1, UBA1, PFDN6, HNRNPA0, EXOC2, EHD4, NOLC1, DPP3, IMPDH2, PPM1F, PFDN4, ZRANB2, LRPAP1, CAPRIN1, WIPF2, SGTB, TIGAR, PSMD12, ITPR3, ACAT2, SSB, DCTD, POMP, SNX12, GTF2F2, FKBP1A, TRIP13, SSH3, PARP4, EIF3K, MAP7D1, SEPTIN7, TBL1XR1, CAPG, TAB1, HMOX2, LAMTOR1, RAE1, PLCB3, RBM25, EPS15, ETF1, LSM2, ARF6, RPLP1, SNRNP40, SRM, POLR1G, NUP98, PSME3, OXCT1, PPP4R3A, AK4, SEPTIN2, TSNAX, PSAT1, DENR, PTPN11, SEC16A, SCARB2, PCDH15, RPS4X, TXNRD1, TARDBP, HNRNPF, AP2A2, XPOT, ELMO3, RAB13, MT-CO2, PSMD3, EXOC1, MCM6, SRXN1, TRIOBP, ADPRS, XPNPEP1, EDF1, ESRP1, VAPB, ARHGEF7, DDX19A, PPIL3, GSDME, PDLIM4, NUP62, ADK, HK1, CFDP1, CCDC50, GFM1, VPS29, UBAP2L, CDC5L, C1QBP, RNMT, ADAR, ENDOD1, PPP1CB, RHEB, C19orf33, TUBGCP2, RDX, NUP133, PPIC, APMAP, RTN4, OSBPL10, ILKAP, TRAPPC12, FDPS, LSM12, DDOST, FXR1, ELOB, ZYX, RPLP2, THOC3, VAT1, RSU1, CDC42, CZIB, PGP, EXOSC10, EIF2S3, RFC2, PPIF, OGFR, SFXN1, PEBP1, NPC2, HMGB3, COPB2, NRDC, EFHD2, HOOK1, EXOC6B, OXSR1, ESYT1, GPI, RBM12, SF3A3, PMPCB, HACD3, PLS3, SRPRB, ACBD3, SELENOF, MYO5A, LBR, RPL5, ALDOC, UEVLD, RAP2B, LTA4H, ANKHD1, XRN2, ARPP19, CASP1, TMSB10, AKT1S1, BAD, KPNA1, RNPEP, MYO1C, GMFB, VARS1, FAF2, IL1RN, ARF4, AHCY, RHOA, KPNA3, PHLDB2, SF3B2, ARSA, RFC4, SEC11A, CTTNBP2NL, PPCS, RRAS, UPP1, OSTF1, HINT2, TIMM44, CD81, SUGT1, LAMP2, ABHD14B, RIMOC1, SRC, COLGALT1, REEP5, ARL15, HEBP1, DNAJB2, HOOK3, COPS8, DPH5, FKBP15, PPFIA1, CAPN1, GNAI3, PLAA, ARPC5L, SNU13, TCERG1, GNA11, UNC45A, CIAPIN1, GYS1, RPS23, SRRM2, DIP2A, PPL, SNAP23, RPL35A, EFL1, PCYT2, STIM1, MEAK7, NCAPH, NEK9, SPATS2L, PPP2R2A, UBE2D3, COPS4, PDLIM7, SYNGR2, CLTC, MCMBP, NSF, CTNND1, APEX1, ESD, CALM1, NUP107, EEF1E1, ASAP1, RRBP1, SARS1, NUBPL, COMMD4, KHDRBS1, LANCL1, ATG12, DCD, GOLGA5, USP7, CORO1B, NCBP2, PDIA4, AAK1, PACSIN2, MYO6, ATXN2L, CSTF3, CTNNBL1, MVK, NDUFA5, ABRAXAS2, NASP, POLDIP3, ADSS2, HIBADH, TKFC, HSPA2, RAB3GAP2, DNAJB1, RAB5B, HLA-A, BLVRB, TALDO1, MYBBP1A, GSTO1, PKP2, RPL12, UFL1, ARFGAP3, TSG101, RHOC, DGKA, NT5C, UBAP1, MAPK3, PTGES2, SLC25A6, TARS1, RPS26, UBA3, RFC5, ARL1, ATP6V1E1, AKR7A2, TRIP12, PPP4R1, DCPH1, HNRNPA3, MTDH, COPS6, DPP9, NUCB1, BPNT2, NUFIP2, PFKFB2, LSM14B, AK1, RARS1, LYAR, LLGL1, FZD6, KGD4, PPP2R1A, NBAS, DTYMK, RPL30, LMAN1, PDCL3, VCL, DBI, MEMO1, PPIE, AIP, ATP6V1C1, MMS19, CAPNS1, ABHD12, SH3GLB1, DCTN2, STAM, UBA6, MAT2A, PSMB1, APEH, S100A9, CCDC43, SPAG9, ASCC3, COG1, PTGR1, RPS20, SCPEP1, AP2M1, RSRC2, NRBP1, BRK1, RHOG, PANK4, FRG1, RANGAP1, AP1M1, TWF2, PRPS2, HSDL2, HM13, CPSF6, SNX8, ATL3, PRPSAP2, STK4, RTN3, CAND1, EIF2B5, STAT2, MAP2K3, VCPIP1, CD2BP2, CD99, NBN, SERPINB2, SMARCC2, FIP1L1, FHL1, RICTOR, GSPT1, SAP30BP, LIMA1, PSPC1, AP1B1, NLN, TMA7B, NCAPD2, DOCK8, GLOD4, PRRC2C, RAB14, RAB9A, NUP43, PFDN1, SMARCE1, EIF5B, THOP1, NHERF1, MAPK14, VBP1, COPG2, SNRPA1, PBDC1, AGK, PSMD14, FAM114A2, IST1, CNOT2, POFUT1, COPE, IRGQ, GCLC, GALNT2, DNAJC8, MCM4, FAM91A1, GNG5, PSMA3, CAV1, MYO18A, CD44, EIF3L, FAHD2A, EIF1AY, SLAIN2, SF3A1, CDKN2AIP, IMPA1, RAB3GAP1, ESYT2, DEK, LARP1, SMAD9, ATG3, DOCK5, CUL3, STK24, ACP1, RNF214, PSMB6, AFTPH, XPO7, ALDH16A1, FNBP4, PDXK, ARHGDIB, UROD, NUP58, SRP72, SYAP1, RBM42, HMGN1, ARHGAP1, SRRT, SMC2, THRAP3, RIPK1, HSPH1, AFAP1L2, PDIA3, EEA1, RAP1B, UQCRC1, CMTR1, GNL3, ASL, PDCD6IP, FERMT1, ITSN2, TIPRL, PRAF2, VPS4B, PTGFRN, DNAJC10, AGFG1, TFRC, SDC4, EIF5A, ERAP2, DDB2, DYNC1LI1, SDHB, AKR1A1, XRCC5, PFN2, HADH, U2AF1, UGP2, PLXNB2, NOP56, HCLS1, MESD, ATG5, NUDC, FARSA, UAP1, HNRNPAB, MON2, TMOD3, BTF3L4, RIN1, RAB10, GTF2E2, ROCK2, GLG1, EPS15L1, GPX4, ZPR1, COPS5, TRMT112, GNPDA1, CC2D1A, ARHGAP35, PDCD10, ERGIC3, ABI1, PSMB8, FLII, PA2G4, HDGFL2, ACSS2, ST13, USP14, DDX6, CCAR1, CDK7, NFKB1, ASCC2, BAG6, FAM3C, ASCC1, COG2, PRPF3, GORASP2, HSPA14, RPL38, RPL29, LNPK, ACOT13, EHD2, EIF2S1, RUVBL2, STRIP1, ARFIP1, UBL4A, EXOSC5, PSMD6, FUS, PDCD6, TRIM28, PAXX, ISOC1, PSMC2, PMVK, COMMD1, RAB6D, RPE, API5, WRNIP1, RPL23, IMPDH1, PXN, GLO1, PTMA, PRPSAP1, SERPINB1, MMP14, BAIAP2L1, ECI2, PIGS, SKIC2, ATAD3B, SLFN5, AP2S1, MDC1, RPS6KA3, HSPBP1, TBCA, LDLR, OTUD4, DCAF7, MYDGF, MMUT, COPG1, MYO1D, HSD17B4, ARL6IP1, EPS8L2, STT3A, GNB1, CAPN2, DCTPP1, DCTN1, EXOC8, WARS1, SMARCD2, PDAP1, PFKP, IPO4, PPP3CB, DOCK9, LASP1, CPSF2, TBC1D10B, PLOD3, GGCT, CTNNBIP1, ARCN1, CTSC, PSMB7, TPM2, LUC7L2, SEC31A, PPP5C, CNOT1, CPNE1, TRIP10, FAF1, AK2, RAD50, RPS15A, SAMHD1, LAMC2, IRAK4, DNAJA2, BCL2L1, MPRIP, NUP205, PDZD11, TUBB3, LGALS3, MANF, PSMD2, PHB1, SQOR, DYNC1I2, NCAPG, RPL22, EEF1G, ITGA5, PGK1, UTP14A, PTRH2, CTNNA1, FKBP4, GMPS, PSMB3, TRAPPC3, FOSL2, USP9X, CD109, NUP88, MYL6B, NECAP2, RWDD1, CLIP1, BCCIP, IQGAP2, CLIC4, PDLIM2, HK2, EHBP1, CDK5RAP3, GET4, DDT, RPS4Y1, NAA10, UBXN7, USP47, U2SURP, SRGAP1, CALML5, PACSIN3, ABCD3, TSLIG3B, FMR1, PABPN1, ALG5, PRMT5, MDH1, SERBP1, TXNDC12, RALB, CERS2, PSMD8, TMEM43, IRF6, SSR3, FDFT1, ARPC2, DDX42, ECPAS, SH3KBP1, ACLY, DCUN1D1, PHGDH, ITGA2, MAPKAPK3, ARFGEF2, SCYL2, OCRL, PHPT1, SKIC3, ABCF3, PSMC3, UMPS, SNCA, GABPA, ALDH1B1, PTPN12, VAMP3, TMEM263, NT5C2, BLMH, CTTN, GLUL, HMGA1, ADIRF, HEBP2, JPT2, RAB27A, PTGES3, MTAP, EIF4G1, IGBP1, OSBPL3, PRDX3, EMC1, SGTA, MALT1, RAB11FIP5, TXNL1, SCYL1, DDRGK1, KARS1, MINK1, TPD52L1, UFM1, CCDC124, GSR, KANK1, EIF2B4, PALS1, PRKAR1A, PIR, UBE2L3, SRI, ATRIP, SETD7, RPL21, PDS5B, DSG2, FH, EEF1D, GLRX3, SLC2A3, LRPPRC, SPTBN1, SSRP1, DDX41, BAIAP2, DAZAP1, NHLRC2, RPL11, LRRC47, ARL6IP4, RELA, THYN1, SCP2, DNM2, RP2, TRAPPC13, NIT2, PPP6R3, USP10, PITPNB, SAMD9, NR3C1, UPF1, NCKAP1, PAPOLA, ATL2, DHRS7, WDR5, TMEM40, CHERP, PPA1, TBK1, OPA1, PSMA2, RPS6KA1, OGT, EML2, LIN7C, ERP29, PMM2, SMARCB1, HS1BP3, ENAM, AP3B1, ZNF185, SCRN1, GGA1, PPIB, TAOK3, ARGLU1, AFDN, TOMM70, CARM1, LUZP1, SART1, COPS7A, BZW2, SCRIB, PIN1, COG6, CTNNB1, IDI1, SET, RAB38, TMED2, PSMB2, CUL1, UBAP2, USP15, FKBP3, RCN2, WDR1, PPIH, IFT25, PFKM, RAMAC, RAB3D, NTPCR, MDH2, CACYBP, ECH1, PARVA, ACADVL, DYNC1LI2, LETM1, BAG5, ARHGEF10, RNH1, CLIC1, RHOT2, RAI14, LAD1, ENOPH1, PGD, TM9SF4, VASP, CRK, ACO1, PDLIM5, SUB1, CWC27, UBLCP1, NAPRT, HPRT1, DRG2, GDI2, ILK, MAPKAP1, ZC3HAV1, U2AF2, DDX1, TACC2, WASHC4, EBP, CAPZB, EIF3J, ERH, MCM3, STMN1, DRG1, DFFA, STK26, MRPL12, NUBP2, NUCB2, CIRBP, PLBD2, SCAF4, UCHL5, TAF9, SH3BGRL, TRIM21, PRPF6, CYRIB, SARNP, DAPP1, LAMA3, EIF3CL, ABCF2, COL17A1, CD2AP, MTA2, MAP2K1, MICALL1, TJP1, GRHPR, HDHD2, HOMER3, MED22, NAA15, HYPK, PFAS, TLN1, EIF3B, ANXA8, SRP14, OLA1, CSTF1, COPS7B, NOSIP, LRRC1, STRN3, INTS1, ABCE1, ACAD9, DDX39B, ARHGAP18, UGDH, RDH11, IGF2BP2, PPID, WASL, PEA15, SLC25A1, HEXB, COPS3, EPHA2, PPM1A, BCAT1, WDR44, INTS14, RIGI, CMPK1, CAPZA2, SNRPD1, ERO1A, NONO, RPS5, ACTN4, PCMT1, PPIL1, BROX, ZMYM3, PSAP, SLC25A12, FHOD1, YWHAH, COPS2, EXOSC2, SYPL1, DUSP23, G3BP2, EHD1, STUB1, LAMP1, SRSF5, SH3GL1, HNRNPM, EIF5, CNOT9, WASHC3, LZIC, SUPT5H, HIKESHI, ZNF207, NELFCD, LRRC40, PLEKHA5, ARHGEF2, RPAP3, MIEN1, PFDN2, MICAL1, DECR1, UBA2, RPS27L, STIP1, ZFYVE16, NT5DC1, ANXA6, ATP5ME, CLTA, VPS37B, CUX1, BANF1, OCIAD2, PCNA, FKBP9, LRBA, ITGAV, TMX1, DRAP1, CNPY3, CHMP5, C1orf116, NAMPT, PRPF31, PTPA, PYCR3, PDCD5, COMMD6, AIMP2, SGPL1, TNPO2, TIAL1, DTD1, TOLLIP, PAK1IP1, LNPEP, PARP1, SQSTM1, SF1, GSS, HSPA4, SAR1B, ACOT9, ACO2, BZW1, ANXA3, ITPK1, EGFR, ACTR1A, CNPY2, ASS1, EIF4A1, DBN1, TRIM29, COMMD2, HSPA4L, KPNB1, IDH3G, UFC1, YTHDF3, COMT, MTPN, PSMC1, PPP1R13L, CPS1, SUMO2, IPO5, NIBAN2, SKIC8, PAFAH1B2, C11orf98, SRSF6, UBE2O, PSMG1, MIF, ACTR1B, EXOC3, MPI, TNPO1, CISD2, PAFAH1B3, GNAI2, COPB1, COMMD9, FAH, PRRC2A, DNAJB11, PPP3R1, PRKAR2A, NAE1, FOCAD, EXOSC6, RTRAF, EEF1B2, IARS1, GLB1, SRSF11, RTCB, IPO9, CFL2, SKP1, SNX3, SRSF9, TES, SEPHS1, JPT1, ADH5, RIC8A, RPS6, TPD52L2, DDX5, LMNB2, CMAS, PSMF1, ZNF646, RCC2, PABPC4, DBNL, RAD23B, STOM, TBCD, ADISSP, NEMF, HMBS, DDX52, G3BP1, FNTA, VCP, MED23, RPS28, ARHGEF18, SPCS2, SEC24C, STX7, PPP1CC, ABCF1, PSMD10, ARPC4, NUP50, PGM1, TAF4, PAWR, P4HA1, DCPS, ACY1, TMEM214, RBMX, RBM17, SNX4, LGALS3BP, IFIT5, ASNS, GOT1, ARPC1B, BSG, LMAN2, DCTN4, F11R, STRAP, VPS35, MARS1, OPTN, EPN2, PLS1, SRSF8, OAS3, TBC1D5, POLR2E, COTL1, SFPQ, RAD23A, WNK1, ARL2, EML4, LYPLAL1, HGS, WDR12, ZNG1B, TOR1AIP1, RAB18, PAFAH1B1, SEC23IP, AARS1, PSMA6, DDX21, NAB1, VPS37A, PYGB, UBE2N, MSH6, WASHC2A, DDB1, BUB3, IKBIP, SF3B1, EIF4G3, ERP44, TPP2, GEMIN5, GSTK1, DERA, PSME1, PLIN3, UGGT1, IGF2BP3, SNRNP27, BABAM1, ARFGAP2, GOLGB1, PRXL2A, SLC25A3, EXOSC7, MCM2, TBC1D2, SACK1G, UBR4, PSMD7, ALDH9A1, NPEPPS, JUNB, GDA, RNASEH2A, NUTF2, HINT1, SHMT1, VAC14, PIH1D1, SORBS3, GCN1, AGPS, NUDT21, AP1G1, DOCK7, AP3D1, LRCH1, PREP, EPB41L2, HCFC1, HMGCS1, MRPL49, TMEM33, REPS1, CNOT7, SNX6, SEPTIN11, TGFBI, XDH, TRAPPC4, CNOT11, CNDP2, NUP54, TTLL12, ANP32A, NUP155, DKC1, SRSF7, PGRMC2, NELFE, ACOT7, NFKB2, HMGCL

Column: mbio.03194-25-s0004.xlsx-Monolayer_and_Calcium-Unnamed_5
Genes (347): RPS2, CALU, CCT8, RPL4, PKM, ITGB1, GTPBP4, ETFA, RPLP0, TUBB2A, HSPB1, CSNK2A1, FLNA, VIM, ANXA7, CCT4, FTH1, SNRPD3, HNRNPH3, IDH1, MSN, KHSRP, RPS7, PYCR1, RPL10A, ARPC3, ATP5F1C, MYOF, DHCR7, RPS27, KTN1, HP1BP3, ATP5F1A, HYOU1, PI4K2A, RPS3, AHNAK, RAB1A, RPL26, RPSA, HSP90B1, RPS14, EZR, DHX9, CYB5R3, ANXA1, S100A14, MTHFD1L, MCCC2, LGALS1, STOML2, H1-3, NAT10, RPS18, MRE11, CDC37, SUCLG1, TUFM, TCOF1, ALDH4A1, PUF60, H2BC12, S100A2, CAVIN1, PRKDC, CAPZA1, KRT18, HSPA1B, S100A8, NPTN, RPL31, RPS11, HADHA, CALR, RPS24, TUBB4B, MYL6, IQGAP1, GCDH, SF3B3, KLC1, PHB2, HSPE1, RPS25, HSPA5, GLUD1, CANX, RPS15, PARK7, RPL13A, HSPA8, H1-0, NCSTN, NPM1, NPC1, MVP, RPL7A, SAR1A, CS, ARL6IP5, COX4I1, RPL10, TPM4, PRMT1, RPL3, RPL27, PRPF19, S100A16, ACSL3, SRP68, PABPC1, RPL18, FABP5, SURF4, MYL12B, HSP90AB1, DDX17, PSMA7, TMED10, PRPF40A, RPL15, PKP1, HSPA9, TMED9, SNRPB, PRDX5, ACADM, H1-10, PEX14, RPL14, DDX3X, MX1, CFL1, FSCN1, NACA, SND1, SLC25A5, TAGLN2, ACACA, RACK1, TKT, MYO1B, SF3B4, OGA, CHD4, EFTUD2, YWHAG, DNAJC13, UBE2V2, EIF3F, PSMD13, VAPA, CCT7, SERPINB5, SERPINH1, TUBB6, HSP90AA1, RPS10, ALDH18A1, RPL34, VDAC2, RPL8, PDIA6, PDHB, RPS19, RPS17, ARF5, ITGA6, LMNA, USO1, SLC2A1, MRPL57, PAICS, OGDH, IDH3A, ALDH1A3, RPS3A, CSTF2, RPL7, H1-5, EXOSC4, SHTN1, OAT, S100A11, RAB5C, CKAP4, HNRNPD, SEC62, HSPD1, MCCC1, ITGB4, SLC3A2, RPL36A, RPL23A, ATP5F1B, PRDX2, ACTR3, GOT2, RPL36, ATP5PD, BCAP31, SF3B6, NSDHL, PLEC, RPS16, GAPDH, CSTA, TUBB, LYPLA2, CCT6A, DLD, RPL13, PRPF8, S100A10, RPL6, KIF5B, XRCC6, ARF3, RPL27A, PKP3, SEC61A1, GALNT3, ATP5MG, BABAM2, SNRPD2, SUCLG2, COPA, DSP, H2AX, TUBA4A, ENO1, PCCB, CPNE3, TUBA1A, MYH9, GLS, EPRS1, SHMT2, VDAC1, ACTN1, ECHS1, PCCA, G6PD, RPN2, ANXA11, SEPTIN9, FBL, RCN1, DIAPH1, MAOA, SPTAN1, PSMC5, PCBP2, TRAP1, RPS9, NRAS, RAN, NUCLEOLIN, FUBP1, CD9, SSR4, S100A6, TPI1, PCK2, ATP2A2, EIF3A, GNB2, ACAT1, SLC16A1, IDH2, ILF3, FLNB, LONP1, LARS1, ETFB, DHX15, HADHB, EEF1A1, HNRNPK, SLC1A5, PLP2, HNRNPC, ATP1B3, SFN, DLST, GNAI1, GARS1, DPYSL2, CYB5R1, CSRP1, YWHAZ, LDHA, IFI16, HNRNPU, CCT2, PPP2CA, SLC7A5, ATP5MK, TMEM109, ATP1A1, LDHB, JUP, FDXR, SDHA, ALDOA, RPL19, RPN1, RAB2A, ACTC1, FASN, PC, EIF2S2, CTSB, RPS13, NUMA1, NIPSNAP1, TFG, P4HB, HNRNPA2B1, RAB11B, AHNAK2, GANAB, CCT5, SNRNP200, PRDX4, PSMD11, HNRNPL, LAP3, DYNC1H1, HSD17B10, TMED4, MAP4, HNRNPH1, ECHDC1, MTHFD1, TPM3, RPS8, EEF2, ITGA3, SYNCRIP, SRSF1, RPL24, CORO1C, SEC22B, YWHAQ, PFN1, ANXA2

Column: mbio.03194-25-s0004.xlsx-Monolayer_and_Calcium-Unnamed_6
Genes (21): TMED5, IMP3, RAB35, ATP6V0D1, H2AZ1, ATP5PB, DNAJA3, HPX, NAA35, TMED7, DDX54, HNRNPUL2, RAB8A, CASP14, KRT78, PIP, DSC1, ARL8B, MFGE8, EHHADH, TECR

Column: mbio.03194-25-s0004.xlsx-Monolayer_and_Calcium-Unnamed_7
Genes (714): CUL4B, NEK9, RIF1, ALB, SUPT5H, PFKP, H3-3A, AIP, AHSA1, S100A9, ACTMAP, KRT6A, SART1, PMPCB, MYL11, CCT5, ILKAP, NOLC1, CBR1, EIF5, DBN1, PMS1, UCHL1, CHD1, TUBA1C, CCT3, PKM, RPL18, HSPA5, NACC1, TCP1, STEEP1, SMARCA5, SERPINB6, TPR, PDCD6IP, FASN, HSP90B1, UBXN7, KRT17, HNRNPD, RFC2, CHD4, PAF1, SMARCE1, PLIN2, CSTPP1, DDX46, SDCBP, DACH1, PPP1R10, TASOR2, S100A8, TOP2A, ADRM1, STAU1, KDM3B, POLK, KIF5B, EIF5A, MCM7, DDX21, PFN2, HPRT1, SUPT16H, HAUS5, EEF1A1, POLR1G, PM20D2, FLG2, DSP, KPNB1, ZNF207, FABP5, PALB2, RUVBL2, RBM11, ORC2, KRT6B, TFIP11, DSC3, GSPT1, PDCD2L, CACNB3, CUX1, ALOX12B, RUVBL1, EIF2S3, WRN, KPLCE, RANBP3, RBM17, GABPA, EEF1A2, WAPL, SUGP1, CRKL, TMEM33, WASHC2C, ZG16B, EEF2, PPP4R3A, HDAC2, HNRNPH1, ANXA2, TGM1, BCAT1, USP14, ATP1A1, RNPEP, KNL1, EPS15L1, NPM1, KIF23, NOL11, PPM1G, DNAJC7, LDHA, U2SURP, PABPN1, ACIN1, PARK7, EFHD2, RRM1, DHX15, NUP153, DIDO1, H4C1, COPA, SFN, MYO1D, WDR70, CAPN1, RAD18, SRFBP1, PCM1, KIF20B, GIGYF2, ESS2, FHL1, ZC3HAV1, NCCRP1, BLMH, SSRP1, HDGFL2, LDHC, HAT1, PKP1, CAPZB, EEF1G, LANCL1, SLC25A6, KRT73, CHERP, SNW1, CTR9, MTHFD1, SEMG2, MORC2, RPA1, SMAP1, FUBP3, ATP2A1, XRCC5, BARD1, RPLP0, VDAC2, PCCA, ZNF318, PITRM1, KRT16, CTTN, MSH2, ZC3H11A, NUP214, CCT2, ZNF638, TUBB2A, MRE11, MYH8, BCOR, RBM22, AHNAK, TOX4, PHGDH, KNOP1, SAP130, BOLA2, PRDX1, CTPS1, CSN1S1, GLOD4, GTF2I, PCNP, ATRX, ERO1A, KRT76, ACTN2, TTN, RANGAP1, HSPA1A, CAD, PRPF31, AGFG1, NELFE, RANBP2, XAB2, MCM3, CKAP5, DDX17, FTSJ3, ELAVL1, RBM26, ELOA, SF3A1, SAP30BP, NFATC1, COPB1, PEPD, HNRNPL, KRT5, TUBB8, MYH3, PPP2R2A, CRK, EIF3D, PIP, ZBTB9, ZFR, DVL3, CAT, GPATCH1, NOL8, TPX2, PPIA, SCFD1, BCLAF1, MLH1, IAH1, KRT9, CACTIN, CSDE1, MED1, UIMC1, CPPED1, TFCP2, PHAX, CSTB, TLN1, ELF2, CDCA2, MCMBP, CLINT1, RBM4, PRRC2A, ZRANB2, KRT78, XRCC1, ZBTB33, PRDX3, ZNF655, CSRP2, ACACB, GGCT, HBB, ARID3B, USP5, DSG1, ENO1, DVL2, SART3, MFAP1, LYZ, CUL5, GRB2, TTK, HSPA6, NSUN2, PGK1, PC, NSFL1C, HSP90AB1, ZC3H18, DHFR, MRTFB, CDC5L, TUFM, ALDH7A1, UBTF, POLR1E, U2AF1, NSD1, GGH, RPS6, KRT14, GSTM3, KRT6C, LDHB, THOC3, BRIP1, SNX1, KIFC1, WIPI2, RPL30, HNRNPK, HEATR1, KIF2A, PLPBP, ZMYM2, GSDMA, HRNR, TUBB2B, RPS3, PAICS, RAE1, JUP, TOPBP1, STAT1, SGO2, S100A6, RNF8, ZDBF2, MYH2, ATP5F1A, RARS1, CPSF6, HLCS, RCC2, GAPDH, TCOF1, YBX1, HNRNPU, ISYNA1, BOD1L1, TICRR, ZNF281, RBPJ, TRIR, TAGLN2, CEP170, ACTB, MASTL, PUF60, CLSPN, CSE1L, SHROOM3, MKI67, LMNA, JMJD1C, KRT2, SF3B1, KRT79, NRDC, NLE1, FLNB, NOP58, MAT2A, SPDL1, UQCRC1, CSN3, RADX, BBX, SND1, ZCCHC8, TRIM28, PTBP1, EPB41L3, PPP1R2, LARP1, SUV39H2, CIAO3, OGT, NELFA, ESYT1, ZNF644, NASP, CHAMP1, SMR3B, CCT4, MGA, FGD6, DBNL, TTLL12, HEXIM1, CCT7, NOP2, SF3B2, PRPF3, CDK11A, NUP50, HMGCL, ABCF1, CAND1, BRD4, PDLIM5, FARSB, CTSD, EIF4G1, GNB1L, NPM3, GTSE1, ANKRD17, PCBP1, H2AC11, PRDX4, CKB, SUMO2, STAT3, RPS20, PYGM, EIF4B, TARDBP, HSPA9, MTA1, PRDX2, ZNF148, RTF1, GTF2F1, HDLBP, HNRNPM, KIF4A, TRIM33, RPRD2, CIAPIN1, RACK1, CANX, ENO2, NUMA1, EXOSC10, KRT4, TPI1, MCCC1, HSPA8, SUMO1, SNRNP200, DDX39B, HSP90AA1, DNTTIP2, PLD3, FN3KRP, COPG2, RBBP6, PCBP2, KPRP, CFL1, HELLS, RPL22, TUBA1B, TPM3, NOP56, ZMYM4, DSC1, EMSY, SENP6, SPEN, CLNS1A, NCAPH, CSTA, ADAR, PARG, OTUB1, CIP2A, SMARCAD1, UBAP2L, AZGP1, SRRM2, NR2C1, EPB41, RPS15A, PRKACA, IGF2BP1, KRT1, RDH11, RBBP7, GMPS, AHCTF1, MDC1, SEC24C, HSPD1, PCMT1, PPP5C, TP53BP1, HNRNPA3, PEF1, SLC25A11, FEN1, SCML2, KRT19, POLD3, DDX41, TUBB4B, DUT, EIF4A1, ACOT7, TGM3, RFC3, MKLN1, LARS1, KHSRP, SRSF7, SNRPA1, HTATSF1, KPNA1, GPN1, PPA1, DDX42, HCFC1, FUS, WWOX, EIF4A3, PSMD9, YEATS2, RBM27, MCM6, PTPN11, DCD, ANLN, TXNL1, SLU7, BCCIP, MAP4, MCM4, CBS, MTPN, THOC2, MYL1, RSBN1L, CCT6A, RFC4, DHX9, SF1, KIF2C, HBA1, AGTPBP1, ADNP, RPL4, BLTP3A, BAZ1B, TUBB6, GEMIN5, CHD8, SERPINA1, YWHAQ, TUBB, SERPINB1, VCPIP1, HIVEP1, ACTG1, UTP4, JUN, STRAP, DNAJA1, PAPOLA, TXN, ZMYND8, SYNCRIP, AK1, HNRNPAB, TCF20, TPM1, TIPRL, PARP1, NBN, LGALS7, MATR3, NCOR1, LEO1, FAM50A, POLDIP3, WDR36, PDLIM1, NACA, AFF4, DDX10, UBB, WRNIP1, AHSG, PFAS, PGLS, RPL11, CIC, CSN2, SON, KRT77, TXLNA, PPP2R1A, CCNK, FLNA, PHF8, ATP2A2, GTF3C4, TMEM263, PUS7, MAPRE1, AIMP2, PALLD, GSR, XRCC6, SBNO1, MAP7D3, CCT8, BUB3, TMPO, CCT6B, UBA1, RPLP1, ATRIP, SH3RF2, RAN, RPL23, PTER, RLIG1, PLS3, RFC1, HNRNPA2B1, COIL, TOP2B, DDX5, MLLT1, CPNE3, PCNT, TCERG1, CCNT1, SEMG1, PSME3, CD2AP, GART, ATXN2L, TASOR, DDX3X, MSH6, GTF2A1, PHC3, THRAP3, BRCA1, HNRNPA1, KRT10, USH2A, PRKDC, CORO1B, RBM10, BLM, NME1, SPATA7, UBA2, H3C15, NUCLEOLIN, HNRNPF, PRPS1, MYH1, GTF2F2, NUCKS1, MYH9, GLRX3, SIRT1, WBP11, H2BC11, TUBA1A, TRAF2, CLTC, NONO, NKRF, SIN3B, SERBP1, MAPK9, DLGAP5, VIM, MYH4, ACTA1, ARFGAP1, LANCL2, GPKOW, CNN3, KRT8, TAF7, ALDOA, RPS8, GATAD2B, HSPH1, KRT80, SLC25A3, NCOA6, YTHDF2, PITHD1, ESF1, CDC73, ACACA, TRIM25, NUP155, ESR2, SUGT1, MCCC2, SERPINB12, DHX16, LENG8, RFX1, SERPINB3, WDR43, PRSS1, MYH6, PRRC2C, SKP1, IK, CBX3, AHCY, NUDC, CDSN, PPIL4, PSMF1, SBSN, GRWD1, ZBTB21, RBM33, LIMA1
